Paper: PMC5640985
Gene lists read by software from the paper's tables and supplementary files (Rummagene). Names were converted to human gene symbols, whatever the organism studied; row order is not kept.

Column: NIHMS73911-supplement-Supplementary_Table_1.docx-0-target_gene
Caption: we identified sgRNAs in ≥2 individual clones (Fig. 1d, for full sequencing data, see **Supplementary table 1**)
Genes (48): ABTB3, ACER2, ARFGAP2, ATF7, CCL20, CD5L, CD99, CLVS1, CMPK2, CWC25, CYP39A1, EMC3, FABP6, FAM185A, FAM50A, FOSL1, FRYL, GFOD1, HMGCL, IFT46, IL4, JUNB, LRRC37A2, MAP2K1, MAPK1, ORC1, PGBD3, PHF21A, RAC2, RASL10B, RBM17, RPS10, RPS26, RUBCNL, SAMD8, SCGB2B2, SERPINB12, SNX17, SPINK5, SYT7, TAF1L, TMEM63A, TMEM70, TMPRSS11E, TOX2, TRABD, WFDC12, ZNF560
